Source: Rummagene, which extracts columns of genes from supplementary tables. Genes are given as human symbols even where the study used another organism, and not in the table's order.

Genes (13): TNC SLC34A2 LBP PZP MUC16 C4B APCS CD9 CPN1 ACTC1 MUC1 ADH5 GPX3
Column: 13048_2024_1471_MOESM1_ESM.docx-3-Gene

Paper: PMC11253408
